Gene lists read by software from the paper's tables and supplementary files (Rummagene). Names were converted to human gene symbols, whatever the organism studied; row order is not kept.

Genes (28): AFF3 ANGPT1 ATXN2 BACH2 CD14 CD226 CLEC16A COG6 CTLA4 IL15 IL23R IL2RA IL7R KIF5A LPP MBL2 MEFV NAA25 NLRP3 NOD2 PRKCQ PSTPIP1 PTPN2 PTPN22 STAT4 TIMMDC1 TNFAIP3 VTCN1
Column: 1546-0096-11-12.nxml--Unnamed_0
Caption: highly significant test and allelic test for all SNPs analysed is shown in Table **1**  Clarity SNP association results, full sampleGeneADAD1-IL2-IL21AFF3ANGPT1ATXN2BACH2C12orf30C3orf1CD14CD226CLEC16ACOG6CTLA4DCN1*ERAP1†FHIT*HUNK*IL15IL23RIL2RAIL7RJMJD1C-REEP3KIF5ALPPMBL2MEFVNLRP30NOD2NRBF2-EGR2PRKCQPSTPIP10PTPN2PTPN22RANTES (CCL5)SLITRK5*STAT4TNFAIP3TRAF1-C5VTCN1

Paper: PMC3606368
